Gene lists read by software from the paper's tables and supplementary files (Rummagene). Names were converted to human gene symbols, whatever the organism studied; row order is not kept.

Genes (8): KRT18, VWF, POU5F1, HNF4A, AFP, GAPDH, ALB, PECAM1
Column: ijms-18-01724.nxml--Gene_Symbol
Caption: Immunofluorescence staining was performed as described elsewhere [70]. Antibodies used are listed in **Table 4**  Primary and secondary antibodies used for immunofluorescence stainingCK18HNF4APECAM1OCT3VWF

Paper: PMC5578114
